Source: Rummagene, which extracts columns of genes from supplementary tables. Genes are given as human symbols even where the study used another organism, and not in the table's order.

Genes (33): CTSZ, FZD5, HNF4A, DPY30, ZHX3, VNN2, CCK, PRTN3, CSF1, ELANE, DEFA1, PYY, FSTL3, SERPINF1, CST3, COL28A1, C3, CD300A, PI3, TNC, COL6A3, EFNA4, RARRES2, PXDN, LRATD2, TNFRSF1B, B2M, PPIC, VSIG4, LYZ, B4GALT1, CD300C, DNASE1L2
Column: DataSheet1.pdf-0-LTA4H

Genes (34): F2, EIF3J, TF, S100A6, SERPINA3, PITPNA, DARS1, PDK1, STIP1, HSPA12A, CFP, CD2AP, TTPAL, EBAG9, CKAP2, NAP1L1, HPX, ACAT2, PKLR, KLC1, PLEKHF2, CNP, FN3K, USP14, CCT5, INSL6, ZFAND2B, PPP2R1A, CIAO1, SNX8, IKBKG, PROC, EIF5A2, RANGAP1
Column: DataSheet1.pdf-0-ANXA7EIF4E

Genes (433): IL18BP, SQSTM1, ESAM, ACSS2, TMPO, EPHA1, KLK13, LHB, FAHD2A, GSTT2B, FUT5, REG3A, S100A16, IZUMO1, KRT1, KIR3DL1, EFNB1, MANSC1, SIGLEC14, NEUROG1, RUVBL1, UBE2D3, STARD10, CRELD1, PDLIM5, SPATA33, RNASE1, DLL3, LYG2, GATM, IGFBP4, RARRES2, MARCKSL1, GPR142, NPDC1, EGFR, IDH3G, ADAMTS6, CAB39L, CISD1, STX2, EFNB2, HTR6, TGFBR1, SERPINA10, LETMD1, ANXA6, CD59, CKMT1A, MSRB1, C1orf115, HNF4A, RCAN3, POFUT1, ADAMTS13, UNC13D, CSTB, CFD, CLINT1, DSC2, TRAPPC3, CALCOCO2, CD300C, CD93, PF4, HECW1, CXCL10, SNRPC, EIF3G, GDF2, DEFA5, SNTN, RHOB, TMOD3, MSN, IL19, FEV, GIPC2, DCUN1D1, CSDC2, FAM151B, PTGDS, NNMT, B9D2, SSU72, DNAJB12, NDUFAF5, DLG4, LACTB2, RPL12, PDIA3, ALDH1A3, CHCHD10, CD72, SPATA20, HIP1R, TMX1, NEDD8, LEFTY2, AP1G2, THOP1, OGFR, SUOX, FJX1, WWP2, UBE2Z, LTB4R, ZHX1, EFEMP1, STAT6, PGP, WFDC1, RDH16, ARHGAP1, KPNA4, DUSP21, TMED9, TCEAL5, SHISAL2A, PEA15, TCP1, LEMD1, CDK2AP2, CD320, FURIN, HAVCR2, TNFRSF18, RHOG, SPOCK2, INPP5D, CLEC4G, FGF20, THAP4, PLD3, PTP4A2, C1QTNF3, IL2RB, SKP1, ANGPT2, TNFRSF19, IDI1, CFHR5, SHISAL1, EMC10, RAB14, NTN1, ENTPD5, F13B, NR2C2AP, RNASET2, MARVELD2, SERPINB9, NXT1, MFAP4, CGB3, FZD8, RPSA, COL6A3, UNC5B, MACROD1, OOSP2, TCN1, CD55, ABHD14A, DUT, HOPX, RMDN1, NECTIN2, F10, PGLYRP1, CATIP, PCSK1N, SNCG, SPINK14, HBB, MREG, SEPTIN11, TMEM9, UBXN4, F3, CAPNS1, ST8SIA4, AGXT, RIC8A, BTN3A2, CERT1, FETUB, CREB3L4, SCARB1, APOBEC2, ANKRD45, CD7, GABARAPL1, CNPY3, SDCBP2, CASP10, HYOU1, PUF60, STX12, CGB2, TIPRL, COQ6, DEFA1, CEBPE, DNASE1L2, FUT8, GP6, DBI, IL15RA, PROS1, ROR1, AGRP, TYRP1, UBE2E3, FBLN5, TEX29, RP9, NME4, DEFB104A, ETNK2, NRN1L, UNC5C, TIMM10, STX7, SEMG1, IL1RAPL2, CRMP1, RIDA, KXD1, CHGA, CCL13, TNFSF11, MEIG1, CD300A, MGMT, HSDL2, METTL2B, SERPINB8, IGSF9B, TXNL4A, CTSG, LMAN2, LCE3C, CTRC, PDHA2, DCUN1D2, GTSF1, ITPRIPL1, DNAJC1, KIRREL1, DCT, SV2A, CUTA, PPP1R10, HLA-E, SRA1, TPSAB1, UCK2, COL9A3, GNPTG, CHGB, NPY, EWSR1, COL6A1, MAPK11, ELANE, ADAMTS4, GPC5, EFNA1, BIN3, SPAST, TREML1, CCL26, CDC42EP4, DIAPH1, C4BPA, AP2B1, LRP10, VPS26A, IL1RAPL1, HDLBP, WFDC2, GNRH1, MVB12B, EPHA2, SNRPG, CHP1, DDRGK1, ACYP2, INSL3, TMIGD2, JPH1, TMEM52B, CCL16, G3BP1, BPNT1, PDGFA, CANT1, SFN, NODAL, VAPA, RACGAP1, MAGOHB, COL5A1, STX4, SUMF2, STMN1, HS6ST3, GPC3, AK2, SIRPB1, EDEM2, UBE2F, IGFLR1, CRLF1, PAPPA, DEFB135, KISS1, DSG3, ALDH7A1, ALKBH2, SRSF7, ROR2, ACADSB, JUND, ETNK1, PABPC4, EPS8L2, ADAMDEC1, GRPEL1, SDSL, MSR1, COL18A1, PTH1R, PZP, EFHD2, GSTP1, ALKAL2, MPPED2, NELFA, DPYS, HSPA1B, DR1, IL17C, TNFSF12, SNX11, PLEKHM2, HSPB6, PCMT1, RNASE4, LILRA5, KRT20, STMN2, BDNF, VIP, ZNF566, SUMO2, IL16, AIF1L, DEFB1, NBL1, LCTL, COL28A1, AZIN1, PSMB6, PPBP, TFF3, SPANXN4, PSIP1, CCN5, CYRIB, GPR37, MAGED1, FSTL5, SSBP1, TSC2, INS, NAE1, ARPP19, CRK, TMED10, CCL15, GDF15, CD300LG, FGF9, CBX1, LYZ, MYOC, RANBP3, EHD2, GIP, SLPI, EPHB2, MXRA7, THPO, CTSO, SPATA9, EGFL6, JTB, KRAS, SECTM1, FASN, BMP7, COASY, STARD7, PAK4, DLL1, NETO2, MRPL21, TULP1, FKBP1A, ABCC6, MAZ, CAMLG, APOF, REG4, INHBB, MKX, NADK, REN, VWC2, CTDSP1, DLK1, MMADHC, AKR1A1, GPC1, SPINK2, PHYHIPL, KITLG, HSPA1A, NUDC, DSC1, ATAD2
Column: Table3.xlsx-Sheet1-aPL_vs_MAPS

Genes (218): INSL6, PTPRR, HECW1, HAMP, MB, FTL, BNIP3, PABPC5, CCL14, RPL12, PTK2B, RXFP1, EHD2, PDLIM5, APOF, GHDC, OMG, WEE2, SELENOW, LILRB2, CXADR, ADAM9, VSIG4, IL7, SULT1A1, KL, GEMIN6, G3BP1, ISOC1, HIBCH, SPINK9, RDH13, COL10A1, STMN2, SULT1B1, GABBR1, FAHD2A, RCVRN, TAF12, MVB12B, COL18A1, STAT6, IZUMO1, NRIP3, IDH3G, TARDBP, LEMD1, WNT3A, EIF1AD, SLFNL1, VAPA, NMI, CHCHD7, FERMT3, IDUA, RMDN1, UBC, CENPV, DDRGK1, POMGNT2, COLEC12, ASPRV1, P4HA2, MAGI2, GIP, CCL18, KPNA4, LMAN2L, THRB, TREM2, TMPO, HNMT, CABP5, CDK2AP2, DPY30, IGDCC4, TXNDC12, DEFB4A, PPY, PCYOX1, TIMELESS, FAM151B, CFL2, SYT13, SERPINB9, PCBD1, GP1BB, TMEM132A, MX1, SNTN, CERT1, CGB2, NFKBIA, EIF4G3, EIF1, CD82, TNFRSF1B, CTSV, CYB5D2, FTO, OXLD1, IGFBP2, AGGF1, VBP1, SEMA4D, UBE2E1, TLR5, ADGRD1, B4GALT1, ZBTB7A, CLSTN1, POLR2C, METTL24, SPATA33, PSG3, PUF60, GPI, RANBP3, FZD5, KRT20, MAP2K1, CBX2, CST3, KISS1, ACYP2, RPRD1B, EGFL6, INPP4B, PGP, CDY1, RAB27A, RAD23B, AFAP1L2, ACOT13, CLEC3B, B2M, EXOSC3, GP6, KCTD1, SYT7, NUMBL, LILRB5, FABP5, MCEE, APBB2, PSAT1, PI3, SPDL1, EFNA1, CA10, PAPPA, FKBP5, SOCS3, GSS, CFAP45, OTX2, C1QL2, ROPN1B, ARF5, UBQLN3, NKIRAS2, DNAJC15, GBP1, CAPNS1, LIPK, LILRA3, TIMP3, LAG3, IGFBP6, WFDC13, MAPK14, TWSG1, STARD10, REN, WAS, HS3ST5, GATM, SEPTIN11, GRPEL1, ARHGAP1, ZHX3, NELL1, CFHR2, GPC5, CLEC4G, FUT5, SCLY, ITM2B, LRATD2, APOA2, DUSP23, PADI1, FAM171B, UBQLN2, CRTC3, LHB, LACTB2, ASB8, SRA1, PNMT, IDI1, ASGR1, DCLK3, EMC10, STAT1, GCHFR, SIRPB2, TPRKB, ENTREP1, AMBP, GM2A, CRIPTO, SULT4A1, WDR26, CER1, ASL, MAZ, CLCNKB
Column: Table3.xlsx-Sheet1-aPL_vs_tAPS

Genes (188): SPINK2, KIR3DL1, KIF3A, RUVBL1, TULP1, PHB2, TPSB2, SMOC2, ASH2L, TMOD4, CRYBA2, CGB3, AKT2, LSM1, TRIM21, UBE2C, DRC10, LILRA3, SPATA20, RARRES2, CDH15, GAGE2B, PENK, RPS6KB1, KLRB1, FURIN, HSPA6, NELFA, DDR2, C3, CDH11, PLA2G12A, NCOA7, MERTK, IFNGR1, FAM219B, PCBP2, NATD1, EXOSC3, XXYLT1, TPRKB, PFN2, S100A16, EZH2, PHF3, ZNF134, ADAMTS6, CDC42EP4, TNFRSF4, CENPV, IFNL3, PPIC, ALDH7A1, ATG7, ZDHHC14, CLMP, HDLBP, SAMM50, CD93, LEP, S100A4, PSMB3, S100A14, THBS3, NPPB, VWC2, CD36, IL1RAPL1, SQSTM1, TEX29, TPSAB1, FABP6, IL22RA1, TCN1, CCL3, CD226, HINT2, CTAG1A, SVEP1, HJV, SSU72, CISD2, ECI2, FUT9, THBS2, VIT, MDM4, LMAN2, COL25A1, PRIM1, TMIGD2, ARG2, STK3, CTHRC1, CALB2, CYREN, GPX3, UNC13A, MDM2, KLK8, TMEM9, TXNL4A, PTER, CRLF1, CSAG2, KIRREL1, CRNN, TFF2, MCTS1, CYB5D2, CLEC9A, NACA, STX3, HSD17B7, MFAP4, PXDN, SERPINF1, HAVCR1, GEMIN6, IGSF8, FGF6, BAMBI, ALPL, SERPINA7, SHMT1, SYT7, LILRB2, IL17A, SURF1, PGM1, KLK13, F11R, INPP4B, GLP1R, NUDC, CETP, DNASE1L2, SPON2, C4BPB, PAWR, LRIT3, EPHA7, BTN3A3, EFEMP1, ARL11, MMP7, CMPK1, PCDHGA10, MAGI2, ARHGEF1, GRB10, MAEA, AXIN2, LILRB5, CD38, B9D2, SHISAL2A, NDRG1, SFTPD, ACSS2, IL18, CCT5, COL6A1, RAC3, PLD3, AIF1L, COL6A3, CPM, SCARB1, PGLYRP1, UCN3, PLA1A, PCOLCE, UBE2H, MAGOHB, GUCA2B, OLFML3, HS2ST1, MANBA, BNIP3, SULT1B1, SCRN3, UBE2D3, NPNT, HNF4A, DEFB110, TMEM52B, CD80
Column: Table3.xlsx-Sheet1-tAPS_vs_MAPS

Genes (50): UBE2D3, NPNT, BTN3A3, SERPINF1, TPSAB1, KIF3A, CALB2, TULP1, CETP, PHB2, TPRKB, CENPV, NELFA, COL25A1, CRLF1, CDC42EP4, ARHGEF1, PFN2, CDH11, ASH2L, OLFML3, NATD1, HNF4A, SPATA20, LILRA3, CCT5, KLK8, GUCA2B, CSAG2, SMOC2, TMEM52B, PCOLCE, C3, PGLYRP1, LEP, AXIN2, HS2ST1, ACSS2, IL1RAPL1, EFEMP1, ARG2, DEFB110, PLD3, UNC13A, CGB3, IL22RA1, AKT2, FAM219B, TXNL4A, TCN1
Column: Table3.xlsx-aPL_vs_MAPS_p_0_02-tAPS_vs_MAPS

Genes (1483): MFGE8, RAD51D, POFUT1, ART3, IL18RAP, PIGR, COQ9, NAA50, PSMC5, NUDCD2, SERPINF2, OVCA2, IRAG2, BTN3A2, SELL, FOLR2, EPHB4, PDILT, CHMP1A, TSSK2, CYBRD1, FCRLB, VIT, NAIF1, BCAT2, PRPSAP1, RASA1, PLA2G12A, ZBP1, CRP, SMAD2, EIF1AY, GRIPAP1, WEE2, HSPA1B, ITCH, HCAR2, MAN1C1, CDH3, RAC3, IL3, RAB31, PARK7, MESD, AGO2, ALDOB, TGFB3, CANT1, YWHAZ, CTSZ, KHSRP, MUC16, SYT13, ACYP1, CCL14, KIR3DL1, DAPP1, ASB9, IMPDH2, ACSF2, RANGAP1, TCEA1, LTA, CMBL, CYB5A, PADI4, EIF4E, HSDL2, UBE2E1, FCMR, PPCS, KARS1, PRND, GHDC, ALPG, HNRNPF, FAM162A, MTHFD1, ARHGAP30, INA, CTDSP1, USP15, EIF4A3, BAG4, CD300LG, SEPTIN5, RPL26L1, ZFAND1, CDKL2, CISD1, CALD1, ZNF230, PLAC8L1, TGM2, LANCL2, NEDD8, CD55, DBNL, RABEP1, FGF20, DNAJB4, DLK2, RNASE1, KIF22, IVD, CD8A, PSMA7, STAT6, TBC1D13, NCKIPSD, MOB3B, PCNP, DOK2, CHCHD10, COL6A1, AUH, TCEA3, AMPD2, NTRK1, MTSS2, CFHR5, XXYLT1, CCNA2, GIPC1, PRKG1, MYBPC2, ACSS3, MRRF, CLEC2B, STX4, GAS2, EIF3B, HDAC6, SGK1, MLEC, CCDC80, CARS1, PRTFDC1, PUF60, SEMG1, PCDHGA10, CPNE1, AKT1, MFAP1, SMURF2, ARFIP1, AGRP, PHPT1, MRE11, SULT1A3, ZHX3, OLA1, TTC1, NAPG, COASY, MAP2K3, VCPIP1, TFRC, ARRB1, DARS1, EFNA5, ANGPTL1, KPNB1, UBE2Q1, VPS26A, TATDN1, YWHAG, ZFAND2B, HJV, SVEP1, CDH4, ZNF334, SYT1, NRL, RBM19, PTPN7, FKBP1A, HSD17B11, RNASE6, SCN2B, AGFG2, LGALS13, OXSR1, FKBP2, LILRA2, GDI2, PDCL3, PDCD6IP, ARL6IP5, KL, UBAC1, CPOX, CTSF, SEMA4D, PI3, PCDH9, RABGAP1L, CAPNS1, EZR, TRA2B, ATP6V1C2, PIP4K2A, GLRX3, PRDX6, CSF1, NCAN, DNAJB13, MMP16, PLPBP, GSTT2B, F3, CPA2, PTGR3, MINPP1, BAG6, THOP1, UBE2I, GBP1, SH3BGRL3, RANBP1, NTAQ1, GATM, FOXO3, KLK2, WWP1, CCL25, KTI12, SLMAP, PDHA2, ADH5, CCL7, SKA1, ACO1, ARHGDIB, TARS1, ABCF3, TRAPPC3, ADAMTS6, NSF, KLK8, CKS1B, PTPA, PPIL3, DPT, SNCA, CSMD1, SMOC2, POU2AF1, HEMK2, SHISAL2A, IL2, ACAT2, NUDT14, EWSR1, DDIT3, SPATC1L, WFDC1, PKLR, C7, TRIM3, IGFBP6, METAP2, COL9A3, MEP1A, SUGT1, HTR6, FZD5, IL24, DAG1, SCGB3A1, DLG4, LCN2, PCDH8, PPIA, KIR2DL3, DSC2, CDY1, STX8, ADAMTSL2, P4HA2, HSPB1, TNS4, PRDX1, LIPG, STX7, HMG20B, CFL1, TNFSF12, PLCB1, ADK, EIF3G, DRG1, CD200, TMCO5A, HCLS1, TNFRSF1B, COL15A1, VPS4A, INPP5D, PDIA3, NLGN4X, TNFRSF1A, SERPINA6, UBA6, EEF1AKMT1, PPP1R10, COL28A1, G6PD, RPS6KA6, OAF, FNBP1, FHIP2A, MAP4K5, PRG3, PNP, SH3GL3, USP19, PRR16, SIGLEC6, CCL23, S100A9, HS3ST5, ROPN1B, FASN, UBA7, TMPRSS11B, PSMG3, BRD4, PMM2, PRPF18, GNPNAT1, CCK, C1QTNF1, EIF4G1, GFRA2, DLL3, FCGR1A, SH3GL2, CFH, EFEMP1, TMED9, CIAO1, NHERF1, FANCF, GMPR2, B4GALT1, SULT1C4, CAP1, IL17D, KNG1, BIRC7, RRM2, PRKCB, SERPINE1, ATE1, NDP, DSG4, ANXA11, PDPK1, KLK11, IMPA1, CST1, MIF, GPX1, DLG2, PDE3A, EFNA2, MED11, ICOSLG, RAC1, EDEM2, NAP1L1, ASF1B, TPP1, GCSH, SNX4, CSTPP1, CA1, ZRANB1, CAMK2D, NME7, TNFRSF13C, C11orf68, SYAP1, EPS8L2, TMX3, CNN2, CHMP1B, UCK1, MAPK3, ZDHHC4, ATXN3, DNAJC10, VAV1, PNLIPRP1, EEF1E1, ASH2L, DLL4, ME1, MAPRE1, MOB1B, TALDO1, BTK, NAMPT, PXDN, PPP2R1A, PDE9A, TMOD3, TYW3, QSOX1, UROD, AP2A2, KPNA1, CRK, SPRN, GSR, PSPC1, PRPS1, TSC2, PDYN, LYZ, CSNK2A1, JPT1, MBD1, GM2A, PA2G4, PURB, NTN1, PDLIM5, SF1, CDK15, BDH2, ACAN, CLINT1, IMPDH1, UBE2F, FAHD2A, RAB8B, C1orf162, CHMP4A, GGCT, PSMD6, ADAM8, PAPOLG, PRR15, APOA5, CACNA2D3, RCAN3, MRPL21, NLGN3, TCP1, FETUB, DENND10, BIN2, EDN2, FKBP5, ALAD, CFL2, FGL2, PPFIA1, LACRT, GSN, GNAQ, LASP1, CAB39, MDH1, PABPC4, DLL1, FGF23, TBC1D5, FCGR3B, PKM, KIF1C, TNFRSF21, YBX2, NUB1, ELANE, CAPN9, RBP5, IGFLR1, RAB5C, PDLIM4, SERPINC1, GPHN, CCDC89, UBB, PPP1CC, IFNL1, RPS12, HGS, SOCS3, RAB3B, UCN3, HDHD3, WNK3, BZW2, ADPRH, SELENOW, AMBP, ARF4, TXNL4A, UBTD2, TRIM21, CCL19, ACAP2, RAB22A, C2CD2L, MRFAP1L1, TMA16, S100A6, CBL, IDUA, CCL3, PPIH, FSTL3, PMPCA, SAXO6, NUBP2, CXCL10, HSD17B4, ARHGAP25, GOLGA7, STAR, CXCL3, STC1, AFAP1L1, TMEM230, CCL2, PCMT1, F2, CNTN1, CA10, ULK3, NEIL1, DTD2, GFRA1, PTP4A1, BOLA3, MAPKAPK3, FBLN1, RAC2, ATG3, FLRT1, HS6ST1, KLC1, CYCS, RILP, ACOX1, ACAT1, TIMD4, ARHGAP6, LDLRAP1, COX19, UFM1, HIBCH, LRP11, CELA3B, RAD51C, VSIG4, MATK, LRRTM3, WSCD2, MRPL10, RBM39, RRM1, TFF2, CSNK2B, DAB2, GTF2B, CDC42BPB, STIP1, CLSTN3, NPDC1, NDUFS4, PSMB10, CSTL1, WDR48, MTHFS, RPRD1B, SNX3, XAGE2, PLS3, OPRPN, HTRA2, CNPY3, HSPA12A, PCDHGA12, KLRK1, SELENOF, WNK1, ITGB1BP2, IL7, RAB1B, FATE1, LRATD2, XYLT2, TNFRSF19, ANG, FZD2, PPME1, PRSS22, PZP, NAT1, ERP29, SORD, GALNT14, ARRDC3, MLN, FTO, FAM171A2, AFM, ARHGAP36, COPB2, LEAP2, NPL, RSPO3, KPNA5, EIF2A, ZNF329, LYN, HMBS, SH3GLB2, NECTIN4, PRKCA, CTSG, SHBG, JAML, TPI1, DOCK9, DNAJC1, TULP1, TNFSF8, DSC1, SPINK2, AURKA, PIPOX, CDH15, HARS1, EPHA2, NELL1, IL1B, CDC42, ACP3, AGFG1, PAFAH1B3, SPOCK2, PRTN3, RGS10, CRELD1, CHST2, CD320, OXSM, EPB41L1, SNX11, BMX, EPHB1, SMAD3, CEP41, UBXN4, FGG, TREML2, RAB11A, PAPPA, ELK3, CREG1, FKBP7, BHMT2, MSR1, CCT5, SAA1, ASGR1, ORC6, UBLCP1, SMAP1, KPNA6, C4BPA, UBL4A, PPP3R1, PRIM1, PPP1R9B, COLEC12, SPHK1, SSR1, PDE2A, AGAP2, CD300A, PTGES2, RFC4, UBE2V1, CACYBP, NDUFAF5, AKR7A3, APOA1, PLBD1, LEP, CPD, ALDOA, PHEX, SLPI, NMT2, TREM2, EPHA7, RPS19, RAP1GAP, ACOT12, A1BG, UBASH3B, FCGBP, LEMD1, RCAN1, EGFR, IKBKG, MAGEA3, IDI1, PSME3, PPIC, DEFA1, UBE2V2, ARF6, IL18BP, ADAM9, NKIRAS2, HAPLN4, MAT1A, CHMP2A, CDH23, SERPINB9, CCT8, YWHAH, SPAST, TFAM, CHEK1, NONO, YWHAB, OXT, SNRPC, CRAT, ABLIM3, C2, ACHE, PLEKHF2, GDF9, SPINK14, GCLM, DNAJB12, ASIP, CD5L, RTCA, NUTF2, APOC3, VWF, CABP5, IMPACT, CD14, MAPRE3, UCK2, RPSA, UBE2S, MBD4, GPR37, PIP4K2B, NPLOC4, COQ8B, MARS1, RDX, KPNA4, ZG16B, C1RL, PITPNA, CCT7, NT5E, TRIML1, JUND, CXCL6, OTC, CAPG, MSX2, HMGA2, CDK2AP2, UROS, CREB3L4, KIF3B, SNRPG, SQSTM1, SRC, HEBP1, EHD2, DTX3L, KDM8, UBE2N, DRC10, HPX, EIF2S1, CFP, DEFB107A, EVA1C, LANCL1, PTH, CDC34, RAB21, HBB, LILRB5, TRIP10, NNMT, ATP5PF, VPS25, NR1H2, POR, MAD2L1BP, CSNK1G2, TMEM9, ATP6V1F, GRK2, DUSP28, PCBP2, TRABD, RCSD1, COL6A3, FXYD2, LAG3, LY6G6D, STARD10, EPHA10, AP2B1, TIMP1, STAT1, SERPINF1, DIABLO, TNFRSF4, CLEC2A, EEIG2, VTA1, GALNT1, SYK, FGF9, GRB10, TEX29, TNFSF13B, MXRA7, IKBKB, DPY30, BPGM, OTX2, BET1L, MMP19, PRDX3, ENSA, CXorf38, UFC1, OXCT1, PAK6, SLFNL1, LTA4H, SLCO5A1, CHMP2B, FH, CPM, CCL16, MDP1, IRAG1, GNPTG, NMT1, GRAP2, THBS2, RABL6, CCDC149, ARFGAP2, UNC45A, FER, ADGRL3, STAT3, PPID, TGFBR3, TTC9, CALCR, SYT12, ALPL, GNRH1, SSMEM1, AKR1A1, SNF8, RNF41, HMOX2, CD70, IGFBP4, EYS, MAPK1, VIL1, KLK5, AFG2A, HYKK, POLR2K, NAA10, POGLUT3, RABL3, DNAJA4, MEPE, IDH1, HNRNPA0, PPY, XPO5, RNASET2, IZUMO1, CRLF1, HNF4A, TRIM62, PCOLCE, IRF3, PTPN6, FGFR4, PACSIN2, MAPK12, COL10A1, NEUROG1, ICAM1, OSBPL11, TRMT112, SGTA, VWC2, LGALS9, SRRT, DCP1B, ERC1, HSPA8, CGB2, CMIP, VCAM1, CRYL1, PADI2, USP14, MGP, MAP2K5, TEC, GPX3, DEFB1, ARHGEF1, PROS1, UBE2K, CA9, FGB, F13B, KBTBD11, EIF5A2, CASP14, RNASE3, ATP6V1C1, METAP1, TBCB, AGA, POLR2F, RAB6B, RAP1GDS1, CLTA, ARL11, UBL7, GLTPD2, CCDC25, REN, WAS, C3, ARL5B, GLO1, VCP, GNMT, SEPTIN11, OGN, ALDH1A1, INPP5A, EBAG9, SRSF6, PTPN11, EEF1D, MDH2, CD244, ARPC2, APOBEC3G, FURIN, ITPRIPL1, RGMB, NAAA, SCLY, OSBPL1A, IP6K1, DTD1, UBE2D3, AMOT, SCARF1, LBP, FAM3B, DSTN, CCDC9, MGAT2, PPM1L, SNX15, EIF4B, HMGCS2, TBCE, THRB, NEK7, TF, RER1, CCN2, BCAN, PRKAR2B, CREBBP, NOMO2, PGLS, FAF2, USP8, PTK6, DYNLL2, ECI1, PSTPIP1, NLRP4, CST3, CNP, TPST1, RNF148, ECHDC1, IGSF8, UBE2D4, TSG101, ILK, HEPACAM2, A2M, TMPO, MZT2A, MAFG, ADH6, CD2AP, RAB6A, NCOA7, SHMT1, CPLX2, NRG1, ETNK2, PTRHD1, TTL, CD80, CDK2, TPT1, HSD17B14, RARRES1, TWSG1, GSK3A, AASDHPPT, B2M, AREG, PCDHGC3, AGO3, GBP2, CARTPT, PYY, C1QL2, MICU2, PPM1F, CASP3, CTPS1, SOD2, B3GALT2, RALA, ID2, AKR1C3, ADAT2, CENPV, CD163, ENGASE, GFPT1, GDF2, AMH, TIMP3, IGBP1, EIF4A2, MED10, SULT4A1, DEFB118, COX5A, PCBP1, CHST6, PTK2B, TKFC, MAG, MVD, SYTL4, ROCK2, LCT, UBE2H, GLT8D2, FGFBP3, RAB5A, HADH, SERPINA3, LEFTY2, ASB8, PDK1, DHRS11, SDF2, GMFB, UNC5C, INSL6, BLVRA, FHOD1, RAB7A, RHOC, TKT, ACOT13, CSK, PLD3, MAGI2, GCG, UNC5B, ACADVL, RBM23, ACTN1, CAPNS2, FAHD1, SELPLG, SNX27, RAB5B, PIN1, CLIC4, NAE1, SFRP1, SMIM10, COXFA4L3, CXCL1, CNRIP1, AIDA, PSMB3, OMG, APRT, IST1, ATG7, RAB3C, CSF1R, DDX6, TGFB2, EGFL6, MEOX1, AIP, ATIC, COQ5, MSN, PPIB, EBP, TOLLIP, ALDH2, ZBTB10, ARL5A, IRF6, GLDN, TRAF1, KDM4C, DERL1, PRPS2, SLC26A5, CD82, CISD2, PSG6, TNXB, HIP1R, STK17B, NUDC, PSMB1, LIPN, DNASE1L2, RAD23A, SYT7, BLVRB, FDCSP, DSCAM, AAGAB, APOC1, MANSC1, FKBP3, ADSL, CDYL2, MARK3, PSMD4, RHOA, NUMB, WFDC13, RARRES2, IQCF1, RSPO4, GRB2, TFCP2L1, DLX4, WFIKKN2, PURA, VASP, SLAMF1, MOB4, EIF5A, PSMC3, PLAAT3, VAPA, NAPA, METTL26, C6orf58, ANXA7, PHYHIP, SMN1, PARP11, SCP2, PCDHGB1, CYREN, NCR1, ENDOU, RELT, SKP1, AGT, FAM3A, CAVIN1, TTPAL, PSMD11, FN3K, TIPRL, KISS1, RACK1, EED, ST3GAL2, NARS1, EPB41, ASPA, AARSD1, CDH6, USP4, PYGB, PRPSAP2, KRT18, CTRB1, TSN, CFHR2, IL2RG, DNM2, PAGR1, LGALS2, PHB2, OSBP, DARS2, PON2, ADD2, LHB, CCNA1, MAP1LC3B2, SIGLEC1, DIAPH1, SIRT6, GPC3, DENR, ADGRE2, EIF1B, VANGL1, USP25, BTN3A3, SNAP29, ATAD2, ARF5, MYCBP, NUP35, EMC2, ANP32B, RPP25, SH3BGRL2, AP1G2, CDHR5, INPP5B, PADI1, UBE3A, EPN1, SPON2, FSTL5, GSTO1, GFRA3, MOB1A, SNTA1, STK24, VASN, LRRFIP2, ST6GAL2, DEFB103A, PGD, CGB3, VPS53, TLDC2, SECTM1, SUMO3, ARF3, CYSRT1, SHARPIN, ERGIC1, KIRREL1, TBCEL, GUK1, MPO, REPIN1, THG1L, PFN2, ACYP2, IFNGR1, PYDC1, RBM4, COL18A1, COA4, ANGPT4, CERT1, SNTB1, CHAC2, PFKM, PFDN1, L3HYPDH, APOH, FYN, EFNA1, LILRA3, TPP2, MVP, AIMP1, RPL5, NADK, FABP6, EEF1A1, NDUFB6, PDE5A, UBE2G1, HNRNPAB, CD72, EPHA1, FJX1, ARSK, TCL1A, VNN2, AKR7A2, ARHGAP45, STX3, DTYMK, LMNB2, LOXL2, DNAJB1, PTPN1, DEFB119, PTPN2, SCGB1D2, CD226, SFTPB, MAGEA10, BACC1, CKAP2, ADPRS, CHRDL1, PROC, BAG3, EGF, UBQLN3, TACO1, ARF1, EFNB2, RBFOX2, BPNT1, NUDT2, KIFBP, ERBB2, DPCD, CES3, RBP2, MAEA, RAB32, ITIH2, EDA2R, SLC27A2, FLII, PDE11A, CD48, ITPA, PDIA5, RPE, AK1, ENTREP1, C1QL3, UBL5, MGMT, MCF2L, C1QL4, RWDD4, RAB23, AARS1, LACTB2, LILRB2, RWDD1, CPLX3, GAGE2B, CCN1, CD6, HAGH, MYO6, CCDC51, SEPTIN6, NANS, EPS15L1, YARS1, DDI2, CCL5, DNAJB9, TNFSF9, HMGCS1, QKI, SPATA20, GAPDH, FGF6, PAK4, INPP4B, PSG5, PGP, CD46, GMPS, SNX8, UBE2D1, HSPA13, METRNL, DYRK3, SLC30A5, L3MBTL2, TGFB1, CCM2, MMP7, TLR4, ECHS1, PPTC7, RHOQ, IL15RA, CXCL2, UCHL1, FZD7, CRADD, ARL8A, UBA1, REXO2, SBDS, TNC, GP5, C21orf91, HTR2A, OIT3, LGALSL, PSMD9, CD274, RAB4B, STX10, CLEC4M, GSTT1, CRNN, PIH1D1, RAD23B, EIF3J, F10, ADH1B, AGXT, SH3GLB1, ECI2, SLC4A8, CNOT1, CSNK1G1, IL12B, ARL6IP1, IL18, ADAMTS1, APTX, G3BP1, C1orf56, NAP1L4, NDEL1, GLUD2, CETP, HNRNPLL, RPS27A, DLGAP4, CD7, FGF5, MCTS1, TIMM10, ISOC1, UBE2G2
Column: Table4.xlsx-Sheet1-Proteins_measure_in_validation_cohort

Paper: PMC12571811
